Paper: PMC6990687
Source: Rummagene, which extracts columns of genes from supplementary tables. Genes are given as human symbols even where the study used another organism, and not in the table's order.

Column: Data_Sheet_1.docx-3-Anti_Codon
Caption: (Vazyme Biotech, Nanjing, China). The primer sequences for all test genes are shown in **Table S1**  Click here for additional data file
Genes (17): CAT, DOCK11, FBN2, FLVCR2, GAA, GCA, GGCT, GGT1, GLS, GLYAT, GUCY2C, ITGA2B, QPCT, SFXN1, TBX1, TGM2, TSHZ1
